Paper: PMC11179582
Gene lists read by software from the paper's tables and supplementary files (Rummagene). Names were converted to human gene symbols, whatever the organism studied; row order is not kept.

Column: mmc4.pdf-7-CX3CR1
Genes (15): CCL4 CCR2 CCR4 CCR5 CCR6 CCR7 CCR9 CXCL8 CXCR1 CXCR3 CXCR4 CXCR5 CXCR6 JAK1 XCL1

Column: mmc4.pdf-7-BCL11B
Genes (16): BCL6 EOMES FOSL1 FOXO1 FOXO3 GATA3 IRF4 IRF8 PRDM1 RUNX3 STAT1 STAT3 STAT4 STAT5A STAT6 TBX21

Column: mmc4.pdf-7-GNLY
Genes (13): DUSP1 FAS GZMA GZMB GZMH GZMK GZMM IFNG IL2RA IL7R JUN JUNB PRF1
